Paper: PMC12422824 (part 3 of 6)
Source: Rummagene, which extracts columns of genes from supplementary tables. Genes are given as human symbols even where the study used another organism, and not in the table's order.

Column: aging-17-8-206292-s004.xls-Table_S3a-Unnamed_1; aging-17-8-206292-s004.xls-Table_S3c-Unnamed_1; aging-17-8-206292-s004.xls-Table_S3e-Unnamed_1
Genes (1396): A2M AARS1 ABCA1 ABCB6 ABCC1 ABCC4 ABCE1 ABI1 ACADVL ACAN ACE ACLY ACO1 ACO2 ACOT7 ACP2 ACSL4 ACTA1 ACTC1 ACTG1 ACTN1 ACTN4 ACTR1A ACTR1B ACTR2 ACTR3 ADAM10 ADAM9 ADAMTS12 ADAMTS13 ADD1 ADD3 ADH5 ADK ADSS2 AFM AFP AGRN AGT AHCY AHNAK AHSG AIMP2 AK1 AKAP12 AKR1A1 AKR1B1 AKR1C2 AKR7A2 ALB ALCAM ALDH16A1 ALDH1L1 ALDH3A1 ALDH7A1 ALDH9A1 ALDOA ALDOB ALDOC ALOX12B AMPD3 ANGPTL2 ANKFY1 ANPEP ANTXR1 ANTXR2 ANXA1 ANXA11 ANXA2 ANXA3 ANXA4 ANXA5 ANXA6 ANXA7 AOC1 AP1B1 AP1G1 AP1M1 AP2A1 AP2A2 AP2B1 AP2M1 AP2S1 AP3B1 AP3D1 APEH APLP2 APMAP APOA1 APOB APOE APOM APP APRT ARCN1 ARF4 ARF6 ARG1 ARHGAP1 ARHGDIA ARL3 ARL6IP5 ARL8A ARL8B ARMC8 ARPC1B ARPC2 ARPC3 ARPC4 ASAH1 ASNS ASPH ASPRV1 ASS1 ATG7 ATIC ATL3 ATP1A1 ATP1B3 ATP2A2 ATP2B1 ATP2B4 ATP5F1A ATP5F1B ATP6AP1 ATP6V0A1 ATP6V0D1 ATP6V1A ATP6V1B2 ATP6V1C1 ATP6V1E1 ATP6V1G1 ATP6V1H ATRN AXL AZGP1 B2M B4GAT1 BAG2 BAG6 BASP1 BCAP31 BCAT1 BDKRB2 BGN BLMH BLVRA BLVRB BMP2 BROX BSG BUB3 BZW1 C1QBP C1R C1S C3 C4A C5 C7 C8B CACNA2D1 CAD CALD1 CALHM5 CALML3 CALML5 CALR CALU CAMK2D CAND1 CANX CAP1 CAPN1 CAPN2 CAPNS1 CAPZA1 CAPZA2 CAPZB CARM1 CASP14 CAT CAV1 CAV2 CAVIN1 CAVIN3 CBR1 CCAR2 CCDC22 CCT2 CCT3 CCT4 CCT5 CCT6A CCT7 CCT8 CD109 CD248 CD276 CD44 CD55 CD59 CD63 CD81 CD82 CD9 CDC37 CDC42 CDCP1 CDH13 CDH6 CDSN CFB CFH CFL1 CFL2 CHMP2A CHMP5 CHP1 CKAP4 CKB CKM CLCN7 CLDN1 CLEC11A CLEC3B CLIC1 CLIC4 CLIP1 CLSTN1 CLTA CLTC CLU CNDP2 CNN2 CNP CNTN1 COL12A1 COL14A1 COL15A1 COL16A1 COL18A1 COL1A1 COL1A2 COL3A1 COL4A1 COL4A2 COL5A1 COL5A2 COL6A1 COL6A2 COL6A3 COL7A1 COLGALT1 COMMD3 COMP COMT COPA COPB1 COPB2 COPG1 COPS2 COPS3 COPS4 COPS5 COPS6 COPS7A COPZ1 CORO1A CORO1B CORO1C CORO2B COTL1 CP CPNE1 CPNE3 CRK CRTAP CS CSE1L CSF1 CSPG4 CSRP1 CSTA CSTB CTHRC1 CTNNA1 CTNNB1 CTNND1 CTPS1 CTSA CTSB CTSC CTSD CTSF CYB5B CYB5R3 CYFIP1 DARS1 DBN1 DCD DCN DCTN1 DCTN2 DCTN3 DCTN4 DDAH2 DDB1 DDOST DDR2 DDX1 DDX17 DDX3X DDX5 DDX6 DECR1 DERA DHX15 DHX9 DIAPH1 DKK3 DLST DNAJA1 DNAJA2 DNAJC13 DNASE1L1 DNM1L DNM2 DNPEP DOCK7 DPP4 DPP9 DPYSL2 DPYSL3 DSC1 DSC3 DSG1 DSP DSTN DYNC1H1 DYNC1I2 DYNC1LI1 DYNC1LI2 DYNLL1 ECE1 ECM1 ECPAS EDIL3 EDNRB EEA1 EEF1B2 EEF1D EEF1E1 EEF1G EEF2 EFEMP1 EFEMP2 EFNB1 EFTUD2 EGFR EHD1 EHD2 EHD3 EHD4 EIF2AK2 EIF2B1 EIF2B3 EIF2S1 EIF2S3 EIF3A EIF3B EIF3D EIF3E EIF3F EIF3I EIF3L EIF3M EIF4A1 EIF4A2 EIF4A3 EIF4G2 EIF5A ELOB ELP3 EMILIN1 ENG ENO1 ENO2 EPB41L2 EPB41L3 EPHA2 EPHB2 EPHX1 EPPK1 EPRS1 ERAP1 ERGIC1 ERO1A ERP44 ESD ESYT1 ESYT2 ETF1 EVA1B EXOC4 EXOC5 EXOC7 EXT1 EXT2 EXTL2 EZR F10 F2 F2R F3 F5 FAM114A1 FAM120A FAP FARP1 FARSA FARSB FAS FASN FAT1 FAT4 FBLN1 FBN1 FBN2 FERMT2 FERMT3 FGA FGB FGG FH FHL2 FKBP10 FKBP1A FLG FLG2 FLII FLNA FLNB FLNC FLOT1 FLOT2 FLT1 FMOD FN1 FN3K FSCN1 FST FSTL1 FTH1 FTL FZD7 G6PD GAA GABARAPL2 GALC GALK1 GALNS GALNT2 GALNT5 GANAB GAPDH GARS1 GAS6 GBA1 GBE1 GBF1 GC GCLC GCN1 GDF15 GDI1 GDI2 GET3 GFPT1 GGCT GGH GIPC1 GJA1 GLB1 GLG1 GLIPR2 GLMP GLRX3 GMPPA GMPPB GNA11 GNA13 GNAI1 GNAI2 GNAI3 GNAQ GNAS GNB1 GNB2 GNS GOLGA7 GOLM1 GOLT1B GOT1 GPC1 GPC6 GPI GPNMB GPRC5B GPS1 GPX1 GPX3 GREM1 GRN GSDMA GSDME GSN GSPT1 GSR GSTM2 GSTM3 GSTO1 GSTP1 GYG1 GYS1 H1-2 H1-5 H2AC21 H3-7 H4C1 HABP2 HADHA HADHB HAL HAPLN3 HARS1 HBA1 HDAC1 HEBP1 HEG1 HERC4 HEXA HEXB HGF HGFAC HGS HGSNAT HLA-A HLA-B HLA-C HM13 HMCN1 HMGA2 HNRNPA1 HNRNPA2B1 HNRNPA3 HNRNPC HNRNPD HNRNPH1 HNRNPH3 HNRNPK HNRNPL HNRNPM HNRNPR HNRNPU HNRNPUL2 HP HP1BP3 HPCAL1 HPD HPX HRG HRNR HSD17B12 HSD17B4 HSP90AA1 HSP90AB1 HSP90B1 HSPA2 HSPA4 HSPA5 HSPA8 HSPA9 HSPB1 HSPB6 HSPD1 HSPE1 HSPG2 HSPH1 HTRA1 HUWE1 HYOU1 IARS1 ICAM1 IDH1 IDH2 IFITM3 IGF2BP1 IGF2BP2 IGF2R IGFBP3 IGFBP5 IGFBP7 IGSF8 IL1RAP IL6ST ILF2 ILF3 ILK IMPDH2 INHBA IPO4 IPO5 IPO7 IQGAP1 IST1 ITGA1 ITGA2 ITGA3 ITGA4 ITGA5 ITGA6 ITGAV ITGB1 ITGB3 ITGB5 ITIH1 ITIH2 ITIH3 ITIH4 ITM2B ITM2C JAK1 JUP KARS1 KCTD12 KDELR1 KIF5B KLC1 KPLCE KPNB1 KPRP KRAS KRT1 KRT10 KRT13 KRT14 KRT16 KRT17 KRT19 KRT2 KRT31 KRT33A KRT33B KRT4 KRT5 KRT6A KRT6B KRT77 KRT78 KRT80 KRT84 KRT86 KRT9 KTN1 LAMA1 LAMA2 LAMA4 LAMA5 LAMB1 LAMB2 LAMC1 LAMP1 LAMP2 LAMTOR1 LAP3 LAPTM4A LARS1 LASP1 LDHA LDHB LGALS1 LGALS3 LGALS3BP LGALS7 LIMS1 LMAN1 LMAN2 LMNA LNPEP LOX LOXL2 LPAR1 LRP1 LRP10 LRRC17 LRRC47 LRRC59 LSS LTBP1 LTBP2 LTF LUM LYZ M6PR MACF1 MACROH2A1 MACROH2A2 MAMDC2 MAN2A1 MAN2B1 MAN2B2 MANBA MAP1A MAP1B MAP4 MAP4K4 MAPK1 MAPK3 MARCKS MARCKSL1 MARS1 MASP1 MAT1A MCAM MDH1 MDH2 ME1 MEAK7 MEGF8 MFAP4 MFGE8 MGAT1 MGAT2 MGAT5 MGLL MICAL1 MME MMP1 MMP14 MMP2 MMS19 MON2 MPST MPZL1 MRC2 MSN MTHFD1 MUC1 MVB12A MVP MXRA5 MXRA8 MYADM MYDGF MYH10 MYH9 MYL6 MYL9 MYLK MYO1B MYO1C MYO1E MYOF NACA NAGK NAGLU NAMPT NANS NAP1L1 NAP1L4 NAPA NARS1 NCAM1 NCCRP1 NCKAP1 NCSTN NDFIP1 NDRG1 NECTIN2 NEDD4 NEK7 NEO1 NES NIBAN1 NIBAN2 NID1 NID2 NME1 NMT1 NNMT NONO NOTCH2 NPC1 NPC2 NPEPPS NPM1 NPTN NPTX1 NRAS NRP1 NRP2 NSF NT5E NUCB1 NUCB2 NUCLEOLIN NUMA1 OGN OLA1 ORM1 ORM2 OTUB1 OXSR1 P3H1 P3H4 P4HA1 P4HA2 P4HB PA2G4 PABPC1 PABPC4 PAFAH1B1 PAFAH1B2 PAICS PAPPA PAPSS2 PARK7 PARP4 PARVA PARVB PBXIP1 PCBP1 PCBP2 PCDH18 PCDHGC3 PCK2 PCOLCE PCYOX1 PDCD6 PDCD6IP PDE5A PDGFRA PDGFRB PDIA3 PDIA4 PDIA6 PDLIM1 PDXK PEBP1 PEPD PFDN2 PFKL PFKM PFKP PFN1 PFN2 PGAM1 PGD PGK1 PGLS PGM1 PGM3 PGRMC1 PGRMC2 PHGDH PI4K2A PI4KA PICALM PIP PKM PKP1 PLAT PLAU PLD1 PLD3 PLEC PLEKHO2 PLG PLIN3 PLOD1 PLOD2 PLOD3 PLPP1 PLPP3 PLS3 PLSCR1 PLSCR3 PLTP PLXDC2 PLXNB2 PNP POF1B POFUT2 POSTN PPA1 PPIA PPIB PPL PPP1R7 PPP2CA PPP2R1A PPP2R2A PRAF2 PRCP PRDX1 PRDX2 PRDX3 PRDX4 PRDX5 PRDX6 PRG4 PRKAA1 PRKACB PRKAG1 PRKAR1A PRKAR2A PRKCSH PRKDC PRMT1 PRMT5 PRNP PROS1 PRPF19 PRPS1 PRPSAP1 PRSS23 PRSS3 PSAP PSAT1 PSEN1 PSG4 PSMA1 PSMA2 PSMA3 PSMA4 PSMA5 PSMA6 PSMA7 PSMB1 PSMB2 PSMB3 PSMB4 PSMB5 PSMB6 PSMB7 PSMB8 PSMC1 PSMC2 PSMC3 PSMC4 PSMC5 PSMC6 PSMD1 PSMD11 PSMD12 PSMD13 PSMD14 PSMD2 PSMD3 PSMD4 PSMD5 PSMD6 PSMD7 PSMD8 PSME1 PSME2 PTBP1 PTGS1 PTK7 PTPRG PTPRK PTTG1IP PTX3 PXDN PYGB PYGL QARS1 QSOX1 RAB10 RAB11B RAB13 RAB14 RAB18 RAB1A RAB1B RAB21 RAB23 RAB2A RAB32 RAB34 RAB35 RAB3B RAB5A RAB5B RAB5C RAB6A RAB7A RAB8A RAC1 RAC2 RACK1 RAD23B RAD50 RALB RALY RAN RANBP1 RAP1B RAP1GDS1 RAP2B RARRES1 RARS1 RASA1 RBP4 RCN1 RDX RECK RECQL REEP5 RELN RFTN1 RHOA RHOC RHOG RNH1 RNPEP RO60 ROCK2 RP2 RPL10 RPL10A RPL11 RPL12 RPL13 RPL13A RPL14 RPL15 RPL17 RPL18 RPL18A RPL19 RPL21 RPL22 RPL23 RPL23A RPL24 RPL27 RPL27A RPL28 RPL3 RPL30 RPL31 RPL32 RPL34 RPL35A RPL36 RPL38 RPL4 RPL5 RPL6 RPL7 RPL7A RPL8 RPL9 RPLP0 RPLP1 RPLP2 RPN1 RPN2 RPS10 RPS11 RPS12 RPS13 RPS14 RPS15A RPS16 RPS17 RPS18 RPS2 RPS20 RPS23 RPS24 RPS25 RPS26 RPS27A RPS27L RPS28 RPS3 RPS3A RPS4X RPS5 RPS6 RPS6KA3 RPS7 RPS8 RPS9 RPSA RRAGA RRAGC RRAS RRAS2 RRBP1 RRM1 RSU1 RTCB RTN3 RTN4 RTRAF RUVBL1 RUVBL2 S100A10 S100A11 S100A13 S100A14 S100A16 S100A6 S100A7 S100A8 S100A9 SAR1A SARS1 SCAMP3 SCARB2 SCRIB SCRN1 SDC4 SDCBP SEC13 SEC22B SEC23A SEC23IP SEC31A SEMA3A SEMA5A SEPTIN11 SEPTIN2 SEPTIN7 SEPTIN9 SERBP1 SERINC1 SERINC3 SERPINA1 SERPINA3 SERPINA7 SERPINB1 SERPINB12 SERPINB3 SERPINB5 SERPINB6 SERPINC1 SERPIND1 SERPINE1 SERPINE2 SERPINF1 SERPINF2 SERPING1 SERPINH1 SET SF3B1 SFN SFPQ SFRP1 SH3BGRL SH3BGRL3 SH3BP4 SHMT2 SKIC2 SKIC3 SKIC8 SKP1 SLC12A4 SLC12A9 SLC15A4 SLC16A1 SLC16A2 SLC16A3 SLC17A5 SLC1A4 SLC1A5 SLC25A6 SLC2A1 SLC2A3 SLC38A2 SLC39A10 SLC39A14 SLC3A2 SLC44A1 SLC44A2 SLC4A4 SLC52A2 SLC7A1 SLC7A5 SMS SMURF1 SMURF2 SNAP23 SND1 SNRNP200 SNRPD1 SNRPD3 SNX17 SNX18 SNX3 SNX6 SNX9 SOD2 SORD SPARC SPNS1 SPON2 SPTAN1 SPTBN1 SQSTM1 SRI SRM SRP68 SRP72 SRPX SRSF3 SSBP1 SSC5D ST13 STAM STAT1 STC1 STC2 STEAP3 STIP1 STK24 STOM STRAP STX12 STX4 STX7 STX8 STXBP3 SURF4 SVEP1 SYNCRIP TAGLN TAGLN2 TARS1 TBCD TCIRG1 TCP1 TF TFG TFRC TG TGFB1 TGFB1I1 TGFBI TGFBR2 TGM1 TGM2 TGM3 THBS1 THBS2 THBS3 THBS4 THY1 TIMP1 TIMP2 TIMP3 TKT TLN1 TM7SF3 TM9SF2 TM9SF3 TMBIM1 TMED10 TMED2 TMED7 TMED9 TMEM106B TMEM179B TMEM59 TMX1 TNC TNFRSF10B TNFRSF11B TNFSF4 TNPO1 TOLLIP TOM1 TOP1 TPBG TPD52L2 TPI1 TPM1 TPM3 TPM4 TPP1 TPP2 TPR TRHDE TRIM28 TRIO TRPA1 TSG101 TSN TSPAN14 TSPAN3 TSPAN4 TSPAN6 TTR TTYH3 TUBA1A TUBA1C TUBA4A TUBB TUBB1 TUBB2A TUBB3 TUBB4B TUBB6 TUFM TWF2 TXN TXNDC5 TXNIP TXNRD1 UAP1 UBA1 UBA6 UBE2L3 UBE3C UBR4 UCHL1 UFL1 UGDH UGGT1 UGP2 UNC45A UPF1 USO1 USP14 USP15 USP5 USP9X UXS1 VAC14 VAMP3 VAMP7 VAPA VARS1 VASN VAT1 VCAM1 VCAN VCL VCP VDAC1 VDAC2 VDAC3 VIM VNN1 VNN2 VPS16 VPS18 VPS26A VPS28 VPS35 VPS37B VPS41 VPS4B VTA1 VTI1B VTN VWA5A WARS1 WASHC4 WASHC5 WDFY1 WDR1 WDR77 WLS WNT5A WNT5B XPNPEP1 XPO1 XPO7 XPOT XRCC5 XRCC6 YARS1 YBX1 YKT6 YWHAB YWHAE YWHAG YWHAH YWHAQ YWHAZ ZDHHC5

Column: aging-17-8-206292-s004.xls-Table_S3b-Unnamed_1
Genes (846): AARS1 ABCA1 ABCB6 ABCC4 ABCE1 ABI1 ACADVL ACAN ACE ACLY ACO1 ACO2 ACOT7 ACTA1 ACTC1 ACTG1 ACTR1A ACTR1B ACTR2 ACTR3 ADAM10 ADAMTS12 ADAMTS13 ADK AFP AGRN AHCY AIMP2 AK1 AKAP12 AKR1B1 AKR1C2 AKR7A2 ALDH16A1 ALDH1L1 ALDH3A1 ALDOB AMPD3 ANGPTL2 ANKFY1 ANPEP ANTXR1 ANXA3 ANXA5 AOC1 AP1B1 AP2A1 AP2A2 AP2B1 AP2M1 AP2S1 AP3B1 AP3D1 APEH APMAP APOB APOE APOM APP APRT ARCN1 ARF4 ARHGAP1 ARL6IP5 ARMC8 ARPC1B ARPC3 ASAH1 ASNS ASPH ASS1 ATG7 ATIC ATL3 ATP2B1 ATP5F1B ATP6V1G1 ATP6V1H B4GAT1 BAG6 BCAP31 BCAT1 BDKRB2 BGN BLVRA BLVRB BMP2 BSG BUB3 BZW1 C1R C1S C3 C4A C5 C7 CAD CAMK2D CAPN1 CAPN2 CAPNS1 CARM1 CAT CAV2 CAVIN3 CBR1 CCAR2 CCDC22 CCT2 CCT3 CCT4 CCT5 CCT6A CCT7 CCT8 CD109 CD248 CD44 CD59 CD81 CD82 CD9 CDC37 CDCP1 CDH13 CDH6 CFB CHP1 CKM CLCN7 CLDN1 CLEC11A CLIC4 CLIP1 CLSTN1 CLTC CLU CNTN1 COL12A1 COL14A1 COL15A1 COL16A1 COL18A1 COL1A1 COL1A2 COL3A1 COL5A1 COL5A2 COL7A1 COMMD3 COMP COMT COPA COPB1 COPB2 COPG1 COPS2 COPS3 COPS5 COPZ1 CORO1A CORO2B CRTAP CS CSE1L CSF1 CSPG4 CTHRC1 CTPS1 CTSF CYB5B CYB5R3 CYFIP1 DARS1 DBN1 DCN DCTN1 DCTN2 DCTN3 DCTN4 DDB1 DDX1 DDX17 DDX3X DDX5 DDX6 DECR1 DERA DHX15 DIAPH1 DKK3 DLST DNAJC13 DNASE1L1 DNM1L DNM2 DNPEP DOCK7 DPP9 DSC3 DYNC1H1 DYNC1I2 DYNC1LI1 DYNC1LI2 DYNLL1 ECM1 ECPAS EDIL3 EDNRB EEA1 EEF1B2 EEF1D EEF1E1 EEF1G EEF2 EFEMP1 EFEMP2 EFNB1 EFTUD2 EGFR EHD1 EHD3 EHD4 EIF2AK2 EIF2B1 EIF2B3 EIF2S1 EIF2S3 EIF3A EIF3B EIF3D EIF3E EIF3F EIF3I EIF3L EIF3M EIF4A1 EIF4A2 EIF4A3 EIF4G2 EIF5A ELOB ELP3 EMILIN1 ENG ENO1 EPB41L3 EPHA2 EPHB2 EPRS1 ERGIC1 ESD ETF1 EVA1B EXOC4 EXOC7 EXT1 EXT2 EXTL2 EZR F2 F2R F3 F5 FAM114A1 FAM120A FARSA FARSB FAS FASN FAT1 FAT4 FBN2 FERMT3 FGB FHL2 FLII FLNB FLNC FLOT1 FLT1 FMOD FN1 FN3K FST FSTL1 GALC GALK1 GALNS GALNT2 GALNT5 GANAB GAPDH GARS1 GAS6 GBA1 GBF1 GC GCN1 GDF15 GET3 GFPT1 GIPC1 GJA1 GLB1 GLIPR2 GLRX3 GMPPA GMPPB GNS GOLGA7 GOT1 GPC6 GPNMB GPS1 GPX1 GPX3 GREM1 GRN GSN GSPT1 GSR GSTM2 GSTM3 GSTO1 GYS1 H1-2 H1-5 H2AC21 HADHA HADHB HAL HAPLN3 HBA1 HDAC1 HEBP1 HEG1 HERC4 HEXB HGF HM13 HMCN1 HMGA2 HNRNPA3 HNRNPC HNRNPH1 HNRNPH3 HNRNPK HNRNPL HNRNPU HNRNPUL2 HPCAL1 HPD HSD17B12 HSP90AA1 HSP90AB1 HSPA2 HSPA4 HSPB1 HSPH1 HTRA1 HUWE1 HYOU1 IARS1 ICAM1 IDH2 IGF2BP1 IGF2BP2 IGF2R IGFBP3 IGFBP7 IGSF8 IL1RAP ILF2 ILK IMPDH2 IPO4 IPO5 IPO7 IST1 ITGA1 ITGA2 ITGA3 ITGA4 ITGA6 ITGB1 ITIH2 ITIH3 ITIH4 ITM2C KARS1 KCTD12 KDELR1 KIF5B KLC1 KRT16 KRT31 KRT86 KTN1 LAMA1 LAMA2 LAMA4 LAMB1 LAMB2 LAMC1 LAPTM4A LARS1 LGALS3BP LIMS1 LMAN1 LOX LPAR1 LRP10 LRRC17 LRRC47 LRRC59 LTBP1 M6PR MACF1 MACROH2A1 MAMDC2 MAN2A1 MAN2B1 MAN2B2 MAP1A MAP1B MAP4 MAP4K4 MAPK1 MAPK3 MARCKS MARCKSL1 MARS1 MAT1A MDH1 MDH2 MEAK7 MGAT1 MGAT2 MGAT5 MGLL MICAL1 MME MMP1 MMP14 MMS19 MON2 MPST MTHFD1 MUC1 MVP MXRA5 MXRA8 MYDGF MYH9 MYL6 MYLK MYO1E NAGK NANS NAP1L1 NAP1L4 NCAM1 NCCRP1 NCKAP1 NDFIP1 NECTIN2 NEK7 NES NIBAN2 NID1 NID2 NMT1 NONO NOTCH2 NPC2 NPM1 NPTX1 NRP1 NSF NT5E NUCB1 NUCLEOLIN NUMA1 OGN OLA1 OTUB1 OXSR1 P3H1 P3H4 P4HA2 PA2G4 PABPC1 PABPC4 PAFAH1B1 PAICS PAPSS2 PARK7 PARP4 PARVB PBXIP1 PCBP2 PCDHGC3 PCK2 PCOLCE PDCD6 PDCD6IP PDE5A PDGFRA PDXK PFDN2 PFKL PFKM PFKP PFN2 PGM1 PGM3 PGRMC1 PICALM PKM PKP1 PLAT PLAU PLD3 PLEC PLEKHO2 PLG PLIN3 PLOD1 PLPP1 PLPP3 PLSCR1 PLSCR3 PLTP POFUT2 POSTN PPP1R7 PPP2CA PPP2R1A PPP2R2A PRAF2 PRCP PRDX3 PRG4 PRKAA1 PRKACB PRKAG1 PRKAR1A PRKAR2A PRKDC PRMT1 PRMT5 PROS1 PRPF19 PRPS1 PRPSAP1 PRSS23 PSG4 PSMA1 PSMB8 PSMC1 PSMC2 PSMC3 PSMC4 PSMC5 PSMC6 PSMD1 PSMD11 PSMD12 PSMD13 PSMD14 PSMD2 PSMD3 PSMD4 PSMD5 PSMD6 PSMD7 PSMD8 PSME2 PTGS1 PTX3 PXDN PYGB PYGL QARS1 QSOX1 RAB10 RAB32 RAB3B RAC2 RACK1 RAD23B RAD50 RALB RAN RAP1GDS1 RARS1 RASA1 RBP4 RDX RECQL REEP5 RELN RNPEP ROCK2 RPL10 RPL10A RPL11 RPL12 RPL13 RPL13A RPL14 RPL15 RPL17 RPL18 RPL18A RPL19 RPL21 RPL22 RPL23 RPL24 RPL27 RPL27A RPL28 RPL3 RPL30 RPL32 RPL34 RPL35A RPL36 RPL38 RPL4 RPL5 RPL6 RPL7 RPL7A RPL8 RPL9 RPLP0 RPLP1 RPLP2 RPS10 RPS11 RPS12 RPS13 RPS14 RPS15A RPS16 RPS17 RPS18 RPS2 RPS20 RPS23 RPS24 RPS25 RPS26 RPS27L RPS28 RPS3 RPS3A RPS4X RPS5 RPS6 RPS6KA3 RPS7 RPS8 RPS9 RPSA RRAS RRAS2 RRBP1 RRM1 RSU1 RTCB RTN4 RTRAF RUVBL1 RUVBL2 S100A11 S100A16 SARS1 SCRIB SCRN1 SDC4 SEC13 SEC23A SEC23IP SEC31A SEMA3A SEMA5A SEPTIN11 SEPTIN2 SEPTIN7 SEPTIN9 SERBP1 SERPINA7 SERPINB1 SERPINB5 SERPINB6 SERPINC1 SERPIND1 SERPINE1 SERPINE2 SERPINF2 SERPING1 SERPINH1 SF3B1 SFPQ SFRP1 SH3BGRL SH3BP4 SHMT2 SKIC3 SKIC8 SLC12A9 SLC16A2 SLC1A4 SLC1A5 SLC39A10 SLC39A14 SLC44A1 SLC44A2 SLC4A4 SLC7A1 SMURF1 SMURF2 SND1 SNRNP200 SNRPD3 SNX17 SNX18 SNX6 SNX9 SOD2 SPARC SPON2 SPTAN1 SPTBN1 SRM SRP68 SRP72 SRPX SRSF3 SSC5D STAT1 STC2 STEAP3 STK24 STRAP SURF4 SVEP1 SYNCRIP TARS1 TBCD TCP1 TGFB1I1 TGFBI TGFBR2 TGM2 THBS1 THBS3 THBS4 TIMP1 TIMP2 TIMP3 TLN1 TM7SF3 TM9SF2 TMBIM1 TMED2 TMED7 TMEM106B TMEM59 TNFRSF10B TNFSF4 TNPO1 TOLLIP TOM1 TOP1 TPBG TPD52L2 TPI1 TPM1 TPP2 TPR TRHDE TRIM28 TRIO TRPA1 TSPAN14 TSPAN4 TUBA1A TUBA1C TUBA4A TUBB TUBB1 TUBB2A TUBB3 TUBB4B TUBB6 TUFM TXNDC5 TXNIP UAP1 UBA1 UBE3C UBR4 UFL1 UGDH UGGT1 UNC45A UPF1 USO1 USP14 USP15 USP5 USP9X UXS1 VAC14 VAMP3 VARS1 VASN VDAC1 VDAC2 VDAC3 VIM VPS16 VPS18 VPS35 VPS37B VPS41 VTN VWA5A WASHC4 WASHC5 WDR1 WDR77 WNT5A WNT5B XPO1 XPO7 XPOT YARS1 YBX1 YWHAH ZDHHC5

Column: aging-17-8-206292-s004.xls-Table_S3d-Unnamed_1
Genes (670): A2M ABCB6 ABCC1 ABCC4 ABCE1 ACAN ACE ACOT7 ACP2 ACSL4 ACTR1A ACTR1B ADAM9 ADAMTS12 ADAMTS13 ADH5 ADK AFP AGRN AHCY AHNAK AHSG AIMP2 AKAP12 AKR1B1 AKR1C2 ALDOA ALDOB ALDOC AMPD3 ANGPTL2 ANKFY1 ANTXR1 ANXA1 ANXA11 ANXA2 ANXA4 ANXA5 ANXA6 AOC1 AP1M1 AP3B1 AP3D1 APEH APOB APOE APOM APP ARG1 ARHGDIA ARL3 ARMC8 ARPC4 ASAH1 ASNS ASS1 ATG7 ATP1B3 ATP2B1 ATP2B4 ATP5F1B ATP6V1B2 ATP6V1C1 ATP6V1E1 ATP6V1G1 AZGP1 B4GAT1 BAG2 BAG6 BASP1 BDKRB2 BGN BLMH BSG BUB3 C1R C3 C4A C5 C7 CACNA2D1 CAD CALD1 CALHM5 CANX CAP1 CAPZA1 CAPZA2 CAPZB CAT CAVIN1 CBR1 CCDC22 CCT2 CCT3 CCT5 CCT6A CCT7 CCT8 CD109 CD248 CD276 CD55 CD59 CD82 CDCP1 CDSN CFL1 CKAP4 CKM CLCN7 CLDN1 CLEC11A CLIC1 CLIP1 CLSTN1 CLTC CLU CNDP2 COL12A1 COL14A1 COL15A1 COL16A1 COL1A1 COL1A2 COL3A1 COL4A1 COL4A2 COL6A1 COL7A1 COLGALT1 COMP COMT COPB1 COPS5 COPS7A CORO1A CORO2B CRK CSPG4 CSRP1 CSTB CTHRC1 CTPS1 CTSA CTSD CTSF DARS1 DBN1 DCN DCTN1 DCTN2 DCTN4 DDAH2 DDOST DDR2 DHX15 DHX9 DKK3 DLST DNM1L DNM2 DNPEP DOCK7 DPP4 DPYSL3 DSG1 DYNC1H1 DYNC1I2 DYNC1LI1 ECE1 ECM1 ECPAS EDIL3 EDNRB EEF1E1 EFEMP1 EFTUD2 EHD4 EIF2AK2 EIF2B3 EIF3E EIF3F EIF3I EIF3L EIF4A2 EIF4A3 EIF5A ELP3 EMILIN1 ENO1 ENO2 EPB41L2 EPHA2 EPHX1 ERP44 ESD ESYT1 ESYT2 EXOC4 EXT2 EXTL2 F2 F2R F3 F5 FAM114A1 FAM120A FAP FARSA FAS FAT1 FAT4 FBLN1 FBN1 FBN2 FERMT3 FGA FGB FGG FHL2 FKBP10 FKBP1A FLII FLOT1 FLOT2 FLT1 FMOD FN3K FST FSTL1 FTH1 FZD7 G6PD GALC GALK1 GALNS GALNT2 GAPDH GARS1 GAS6 GBF1 GCLC GCN1 GDF15 GDI1 GFPT1 GIPC1 GJA1 GLIPR2 GNA11 GNAI1 GNAI2 GNAI3 GNB1 GNB2 GNS GOT1 GPC6 GPI GPNMB GPX1 GPX3 GREM1 GSDMA GSDME GSR GSTP1 GYS1 H1-2 H1-5 H2AC21 H4C1 HADHA HAPLN3 HBA1 HDAC1 HEBP1 HERC4 HGF HGFAC HGS HLA-A HLA-C HM13 HMCN1 HNRNPA1 HNRNPA2B1 HNRNPR HPD HRNR HSD17B4 HSP90B1 HSPA2 HSPA5 HSPA8 HSPD1 HSPE1 HTRA1 HUWE1 IARS1 ICAM1 IDH1 ILF3 ILK IPO4 IPO7 ITGA1 ITGA3 ITGA4 ITGA6 ITGAV ITGB3 ITGB5 ITIH2 ITIH4 ITM2C JAK1 KCTD12 KIF5B KLC1 KPLCE KRAS KRT13 KRT2 KRT31 KRT33A KRT5 KRT6A KRT6B KRT78 KRT80 KTN1 LAMA1 LAMA2 LAMA4 LAMB1 LAMC1 LAMP1 LAMTOR1 LAPTM4A LASP1 LGALS1 LGALS3 LGALS3BP LMAN2 LOX LPAR1 LRP1 LRP10 LRRC47 LRRC59 LSS LTBP1 LUM MAMDC2 MAN2A1 MAN2B1 MAN2B2 MAPK3 MARCKS MARCKSL1 MARS1 MASP1 MAT1A MDH1 MDH2 MGAT1 MGAT2 MME MMP1 MMP14 MMS19 MON2 MPST MRC2 MTHFD1 MUC1 MVB12A MYADM MYDGF MYH9 MYO1B MYO1C MYO1E MYOF NAGK NAMPT NAPA NCAM1 NCKAP1 NCSTN NDFIP1 NDRG1 NIBAN1 NID1 NID2 NMT1 NPC2 NPEPPS NPTN NPTX1 NRAS NSF OGN PAPSS2 PARK7 PARP4 PARVA PARVB PCDHGC3 PCK2 PCOLCE PCYOX1 PDGFRA PDGFRB PDIA3 PDIA4 PDLIM1 PEBP1 PEPD PFKM PGAM1 PGD PGK1 PGLS PHGDH PI4KA PLAU PLD3 PLG PLOD1 PLPP1 PLPP3 PLSCR1 PLXNB2 PPA1 PPIA PPIB PRDX1 PRDX2 PRDX3 PRDX4 PRDX5 PRDX6 PRG4 PRKCSH PRKDC PRMT5 PROS1 PRPSAP1 PRSS23 PRSS3 PSAP PSG4 PSMA1 PSMA2 PSMA3 PSMA4 PSMA5 PSMA6 PSMA7 PSMB2 PSMB3 PSMB5 PSMB8 PSMC1 PSMC2 PSMC3 PSMC4 PSMC5 PSMC6 PSMD1 PSMD11 PSMD12 PSMD13 PSMD14 PSMD2 PSMD3 PSMD6 PSMD7 PSMD8 PSME1 PSME2 PTBP1 PTGS1 PTK7 PTPRG PTTG1IP PTX3 PXDN PYGL QARS1 RAB11B RAB13 RAB14 RAB18 RAB1A RAB1B RAB23 RAB2A RAB34 RAB5A RAB5B RAB6A RAB7A RAC1 RAD23B RAD50 RANBP1 RAP1B RARRES1 RASA1 RBP4 RCN1 RECK RECQL RELN RFTN1 RHOA RHOG RNH1 RO60 RPL10A RPL12 RPL22 RPL38 RPL5 RPN1 RPN2 RPS17 RPS25 RPS27A RPS28 RRAGC RRM1 RTCB RTN3 RTRAF RUVBL1 RUVBL2 S100A10 S100A13 S100A8 SARS1 SCARB2 SCRIB SDC4 SDCBP SEC22B SEMA5A SEPTIN9 SERINC3 SERPINA7 SERPINB1 SERPINB3 SERPINB6 SERPINC1 SERPIND1 SERPINE1 SERPINF2 SERPINH1 SFN SFRP1 SH3BGRL SH3BP4 SKIC3 SLC12A4 SLC12A9 SLC17A5 SLC1A4 SLC1A5 SLC25A6 SLC44A1 SLC4A4 SLC7A1 SLC7A5 SMURF2 SNRNP200 SNRPD1 SNX9 SOD2 SPARC SPON2 SQSTM1 SRI SRP72 SRPX SSC5D ST13 STC2 STIP1 STX12 STX7 STX8 STXBP3 SVEP1 SYNCRIP TAGLN TAGLN2 TCIRG1 TCP1 TF TFRC TGFB1I1 THBS1 THBS3 THBS4 THY1 TIMP1 TKT TMED7 TMEM106B TMEM59 TNFRSF11B TNFSF4 TNPO1 TPD52L2 TPI1 TPM4 TPP2 TRHDE TRIM28 TRPA1 TSPAN14 TSPAN4 TUBA4A TUBB TUBB1 TUBB3 TUBB6 TWF2 TXN TXNDC5 TXNIP TXNRD1 UAP1 UBE3C UBR4 UCHL1 USP15 USP9X UXS1 VAC14 VAMP7 VAPA VARS1 VASN VCL VCP VDAC1 VDAC2 VDAC3 VPS4B VTA1 VTI1B VTN VWA5A WARS1 WASHC4 WDFY1 WDR1 WNT5B XPNPEP1 XPO1 XPO7 XPOT YWHAE YWHAZ ZDHHC5

Column: aging-17-8-206292-s004.xls-Table_S3f-Unnamed_1
Genes (1117): AARS1 ABCA1 ABCB6 ABCC1 ABCC4 ABCE1 ABI1 ACADVL ACAN ACLY ACO1 ACO2 ACOT7 ACP2 ACSL4 ACTA1 ACTC1 ACTG1 ACTN1 ACTN4 ACTR1A ACTR1B ACTR2 ACTR3 ADAM10 ADAM9 ADAMTS12 ADAMTS13 ADD3 ADH5 ADSS2 AFP AGRN AHNAK AK1 AKAP12 AKR1A1 AKR1B1 AKR1C2 AKR7A2 ALB ALCAM ALDH16A1 ALDH7A1 ALDH9A1 ALDOA ALDOC ALOX12B AMPD3 ANGPTL2 ANKFY1 ANPEP ANTXR1 ANXA1 ANXA11 ANXA2 ANXA3 ANXA4 ANXA5 ANXA6 ANXA7 AP1B1 AP1G1 AP1M1 AP2A1 AP2A2 AP2B1 AP2M1 AP2S1 AP3B1 AP3D1 APEH APLP2 APOB APOE APOM APP APRT ARCN1 ARF4 ARF6 ARHGAP1 ARHGDIA ARL3 ARL6IP5 ARL8A ARL8B ARMC8 ARPC1B ARPC2 ARPC3 ARPC4 ASAH1 ASPH ASS1 ATIC ATL3 ATP1A1 ATP1B3 ATP2A2 ATP2B1 ATP2B4 ATP5F1A ATP5F1B ATP6AP1 ATP6V0D1 ATP6V1A ATP6V1B2 ATP6V1C1 ATP6V1E1 ATP6V1G1 ATP6V1H ATRN AZGP1 B4GAT1 BAG2 BAG6 BASP1 BCAT1 BDKRB2 BGN BLMH BLVRB BROX BSG BUB3 BZW1 C1R C1S C5 C7 C8B CACNA2D1 CALD1 CALHM5 CALML3 CALR CALU CAMK2D CAND1 CANX CAP1 CAPN1 CAPN2 CAPNS1 CAPZA1 CAPZA2 CAPZB CARM1 CAT CAV1 CAV2 CAVIN1 CAVIN3 CBR1 CCAR2 CCDC22 CCT2 CCT4 CCT5 CCT6A CCT7 CCT8 CD109 CD248 CD276 CD44 CD55 CD59 CD63 CD81 CDC37 CDC42 CDH6 CFH CFL1 CFL2 CHMP2A CKAP4 CKB CKM CLCN7 CLIC1 CLIC4 CLSTN1 CLTC CLU CNDP2 CNN2 CNP COL12A1 COL14A1 COL15A1 COL16A1 COL18A1 COL1A1 COL1A2 COL3A1 COL4A1 COL4A2 COL5A1 COL5A2 COL6A1 COL6A2 COL6A3 COL7A1 COMMD3 COMP COMT COPA COPB1 COPB2 COPG1 COPS2 COPS4 COPS5 COPS6 COPZ1 CORO1A CORO1B CORO1C COTL1 CP CPNE1 CPNE3 CRK CRTAP CSE1L CSF1 CSPG4 CSRP1 CSTA CSTB CTHRC1 CTNNA1 CTNNB1 CTNND1 CTPS1 CTSA CTSB CTSC CTSD CTSF CYB5R3 CYFIP1 DARS1 DBN1 DCN DCTN1 DCTN2 DCTN3 DCTN4 DDAH2 DDOST DDR2 DDX17 DDX3X DDX5 DDX6 DECR1 DERA DHX15 DHX9 DIAPH1 DNAJA2 DNAJC13 DNASE1L1 DNM2 DNPEP DPP4 DPP9 DPYSL2 DPYSL3 DSTN DYNC1H1 DYNC1I2 DYNC1LI1 DYNC1LI2 DYNLL1 ECE1 ECM1 EDNRB EEA1 EEF1B2 EEF1D EEF1G EEF2 EFEMP2 EFTUD2 EGFR EHD1 EHD2 EHD3 EHD4 EIF2AK2 EIF2B1 EIF2B3 EIF2S1 EIF2S3 EIF3A EIF3D EIF3E EIF3F EIF3I EIF3L EIF4A1 EIF4A2 EIF4A3 EIF4G2 EIF5A ELOB EMILIN1 ENG ENO1 ENO2 EPB41L2 EPB41L3 EPHB2 EPHX1 EPPK1 EPRS1 ERAP1 ERGIC1 ERO1A ERP44 ESD ESYT1 ESYT2 EVA1B EXOC4 EXOC7 EXTL2 EZR F2 F2R F5 FAM114A1 FAP FARP1 FARSA FARSB FAS FASN FAT1 FAT4 FBLN1 FBN1 FBN2 FERMT2 FERMT3 FGA FGB FHL2 FKBP10 FKBP1A FLII FLNA FLNB FLNC FLOT1 FLOT2 FLT1 FN1 FN3K FSCN1 FST FSTL1 FTH1 FZD7 G6PD GABARAPL2 GALNS GALNT5 GANAB GAPDH GAS6 GBA1 GBE1 GBF1 GC GCLC GDI1 GDI2 GFPT1 GGCT GGH GJA1 GLB1 GLG1 GLIPR2 GLMP GLRX3 GMPPA GMPPB GNA11 GNA13 GNAI1 GNAI2 GNAI3 GNAQ GNAS GNB1 GNB2 GNS GOLGA7 GOLT1B GOT1 GPC1 GPC6 GPI GPRC5B GPS1 GPX3 GREM1 GRN GSDME GSPT1 GSR GSTM2 GSTM3 GSTO1 GSTP1 GYG1 H1-2 H1-5 H4C1 HADHA HADHB HAL HAPLN3 HBA1 HDAC1 HEBP1 HEG1 HERC4 HEXA HEXB HGF HGFAC HGS HGSNAT HLA-A HLA-B HLA-C HM13 HMCN1 HMGA2 HNRNPA1 HNRNPA2B1 HNRNPC HNRNPD HNRNPH1 HNRNPH3 HNRNPK HNRNPL HNRNPM HNRNPR HNRNPU HNRNPUL2 HP1BP3 HPCAL1 HPD HSD17B12 HSD17B4 HSP90AA1 HSP90AB1 HSP90B1 HSPA2 HSPA4 HSPA5 HSPA8 HSPA9 HSPB1 HSPB6 HSPD1 HSPE1 HSPG2 HSPH1 HTRA1 HYOU1 IARS1 ICAM1 IDH1 IDH2 IGF2BP1 IGFBP3 IGFBP5 IL1RAP IL6ST ILF2 ILF3 ILK IPO4 IPO5 IPO7 IQGAP1 IST1 ITGA1 ITGA4 ITGA5 ITGAV ITGB1 ITGB3 ITGB5 ITIH2 ITIH4 ITM2C JAK1 KCTD12 KDELR1 KIF5B KLC1 KPNB1 KRAS KRT17 KRT19 KRT31 KRT33A KRT33B KRT84 KTN1 LAMA1 LAMA2 LAMA4 LAMA5 LAMB1 LAMB2 LAMC1 LAMP1 LAMP2 LAMTOR1 LAP3 LAPTM4A LARS1 LASP1 LDHA LDHB LGALS1 LGALS3 LIMS1 LMAN1 LMAN2 LMNA LOXL2 LPAR1 LRP1 LRP10 LRRC17 LRRC47 LRRC59 LSS LTBP1 LTBP2 LTF MACF1 MACROH2A1 MAN2A1 MAN2B1 MANBA MAP1A MAP1B MAP4 MAP4K4 MAPK1 MAPK3 MARCKS MARCKSL1 MASP1 MCAM MDH1 MDH2 MEAK7 MFAP4 MFGE8 MGAT1 MGAT2 MGAT5 MGLL MICAL1 MME MMP1 MMP14 MMP2 MMS19 MON2 MPZL1 MRC2 MSN MTHFD1 MUC1 MVP MXRA5 MXRA8 MYADM MYDGF MYH10 MYH9 MYL6 MYL9 MYLK MYO1B MYO1C MYOF NACA NAGK NAGLU NAMPT NANS NAP1L1 NARS1 NCAM1 NCCRP1 NCSTN NDFIP1 NDRG1 NEDD4 NEK7 NES NIBAN1 NIBAN2 NID1 NID2 NME1 NNMT NONO NPC2 NPEPPS NPTN NPTX1 NRAS NRP2 NSF NT5E NUCB1 NUCB2 NUCLEOLIN NUMA1 OLA1 ORM1 OTUB1 OXSR1 P3H1 P3H4 P4HA1 P4HA2 P4HB PA2G4 PABPC1 PABPC4 PAFAH1B1 PAFAH1B2 PAICS PAPPA PARK7 PARP4 PARVA PARVB PBXIP1 PCBP1 PCBP2 PCDH18 PCDHGC3 PCOLCE PCYOX1 PDCD6IP PDE5A PDGFRA PDGFRB PDIA3 PDIA4 PDIA6 PDLIM1 PDXK PEBP1 PEPD PFDN2 PFKL PFKM PFKP PFN1 PFN2 PGAM1 PGD PGK1 PGLS PGM1 PGM3 PGRMC1 PGRMC2 PHGDH PI4K2A PI4KA PICALM PKM PLAT PLD1 PLD3 PLEC PLEKHO2 PLG PLIN3 PLOD1 PLOD2 PLOD3 PLPP1 PLPP3 PLS3 PLSCR1 PLSCR3 PLTP PLXDC2 PLXNB2 POFUT2 POSTN PPA1 PPIA PPIB PPP1R7 PPP2CA PPP2R1A PRAF2 PRDX1 PRDX2 PRDX3 PRDX4 PRDX5 PRDX6 PRG4 PRKAA1 PRKACB PRKAG1 PRKAR1A PRKAR2A PRKCSH PRMT1 PRMT5 PRPF19 PRPS1 PRSS3 PSAP PSAT1 PSEN1 PSMA1 PSMA2 PSMA3 PSMA4 PSMA5 PSMA6 PSMA7 PSMB2 PSMB3 PSMB4 PSMB5 PSMB7 PSMB8 PSMC2 PSMC3 PSMC5 PSMC6 PSMD1 PSMD11 PSMD12 PSMD13 PSMD14 PSMD2 PSMD3 PSMD4 PSMD5 PSMD6 PSMD8 PSME1 PTBP1 PTGS1 PTK7 PTPRG PTTG1IP PXDN PYGB PYGL QARS1 QSOX1 RAB10 RAB11B RAB13 RAB14 RAB18 RAB1A RAB1B RAB21 RAB23 RAB2A RAB32 RAB34 RAB35 RAB3B RAB5A RAB5B RAB5C RAB6A RAB7A RAB8A RAC1 RAC2 RACK1 RAD23B RAD50 RALB RALY RAN RANBP1 RAP1B RAP1GDS1 RAP2B RARS1 RBP4 RCN1 RDX RECK RECQL REEP5 RFTN1 RHOC RHOG RNH1 RNPEP RO60 ROCK2 RP2 RPL10 RPL10A RPL11 RPL12 RPL13 RPL13A RPL14 RPL15 RPL18 RPL18A RPL19 RPL21 RPL22 RPL23 RPL23A RPL27 RPL27A RPL28 RPL3 RPL30 RPL31 RPL32 RPL35A RPL36 RPL38 RPL5 RPL6 RPL7 RPL7A RPL8 RPL9 RPLP0 RPLP2 RPN1 RPN2 RPS10 RPS11 RPS12 RPS13 RPS14 RPS16 RPS18 RPS2 RPS20 RPS24 RPS25 RPS26 RPS27A RPS27L RPS28 RPS3 RPS3A RPS4X RPS5 RPS6 RPS6KA3 RPS7 RPS8 RPS9 RPSA RRAGA RRAGC RRAS RRAS2 RRBP1 RTCB RTN3 RTRAF RUVBL1 RUVBL2 S100A10 S100A11 S100A13 S100A6 SAR1A SARS1 SCAMP3 SCARB2 SCRN1 SDC4 SDCBP SEC13 SEC22B SEC23A SEC23IP SEC31A SEMA3A SEMA5A SEPTIN11 SEPTIN2 SEPTIN7 SERINC3 SERPINA3 SERPINB1 SERPINB5 SERPINB6 SERPINC1 SERPIND1 SERPINE2 SERPINF1 SERPING1 SERPINH1 SFN SFRP1 SH3BGRL SKIC3 SKIC8 SKP1 SLC12A4 SLC12A9 SLC15A4 SLC16A1 SLC16A2 SLC17A5 SLC1A4 SLC1A5 SLC25A6 SLC38A2 SLC39A10 SLC39A14 SLC3A2 SLC44A1 SLC4A4 SLC52A2 SMURF2 SNAP23 SND1 SNRPD3 SNX17 SNX18 SNX3 SNX6 SNX9 SOD2 SPARC SPNS1 SPTAN1 SPTBN1 SQSTM1 SRI SRM SRPX SSC5D ST13 STAM STAT1 STC1 STC2 STIP1 STOM STRAP STX12 STX4 STX7 STX8 STXBP3 SURF4 SVEP1 SYNCRIP TAGLN TAGLN2 TARS1 TBCD TCIRG1 TCP1 TF TFG TFRC TGFB1 TGFBI TGFBR2 TGM1 TGM2 THBS1 THBS2 THBS3 THBS4 THY1 TIMP3 TKT TLN1 TM9SF2 TM9SF3 TMED10 TMED2 TMED7 TMED9 TMEM106B TMEM179B TMEM59 TMX1 TNC TNFRSF11B TNFSF4 TNPO1 TOLLIP TOM1 TOP1 TPD52L2 TPI1 TPM1 TPM3 TPM4 TPP2 TPR TRHDE TRIM28 TRIO TRPA1 TSG101 TSN TSPAN3 TSPAN4 TSPAN6 TTR TTYH3 TUBA1A TUBA1C TUBA4A TUBB TUBB1 TUBB2A TUBB3 TUBB4B TUBB6 TUFM TWF2 TXN TXNDC5 TXNIP TXNRD1 UBA1 UBA6 UBE2L3 UBE3C UBR4 UCHL1 UFL1 UGDH UGGT1 UGP2 UPF1 USO1 USP14 USP5 USP9X VAC14 VAMP3 VAMP7 VAPA VARS1 VASN VAT1 VCAN VCL VCP VDAC1 VDAC2 VDAC3 VIM VNN1 VNN2 VPS16 VPS28 VPS35 VPS37B VPS41 VPS4B VTA1 VTI1B VTN VWA5A WARS1 WDFY1 WDR1 WDR77 WLS WNT5A WNT5B XPNPEP1 XPO7 XPOT YARS1 YKT6 YWHAB YWHAE YWHAG YWHAQ YWHAZ

Column: aging-17-8-206292-s004.xls-Table_S3g-Supplementary_Table_3G_List_of_common_up-regulated_exosome_proteins_in_IR_Doxo_and_MiDAS_induced_IMR90_senescent_cells
Genes (44): ACAN ADAMTS12 ADAMTS13 AFP APOB APOM ASS1 B4GAT1 C5 C7 CKM COMP CORO1A F2 F5 FAT4 FERMT3 FGB GPX3 HAPLN3 HBA1 HPD IARS1 ITGA4 ITIH2 ITIH4 MGAT2 MMS19 NCAM1 PARVB PCDHGC3 PLG PRG4 RTRAF SERPINC1 SERPIND1 SLC1A4 SNX9 THBS4 TNFSF4 TSPAN4 TUBB1 VAC14 VTN

Column: aging-17-8-206292-s004.xls-TableS3h-Supplementary_Table_3H_List_of_common_down-regulated_exosome_proteins_in_IR_Doxo_and_MiDAS_induced_IMR90_senescent_cells
Genes (102): ABCB6 ABCC4 AKAP12 AKR1C2 ANTXR1 ANXA5 APEH APOE ASAH1 ATP2B1 ATP6V1G1 BDKRB2 BGN C1R CAT CD248 CLCN7 COL14A1 COL15A1 COL1A1 COL1A2 COL3A1 COL7A1 DCN DNPEP EDNRB ENO1 EXTL2 F2R FBN2 FLOT1 FST GALNS GJA1 GLIPR2 GNS GOT1 GPC6 GSR H1-2 H1-5 HEBP1 HGF HMCN1 HSPA2 ITGA1 ITM2C KCTD12 LAMA1 LAMA2 LAMA4 LAMB1 LAMC1 LAPTM4A LPAR1 LRP10 MAN2B1 MARCKS MARCKSL1 MDH1 MDH2 MME MMP14 MUC1 NDFIP1 NID1 NID2 NPC2 PARK7 PCOLCE PDGFRA PLD3 PLPP1 PLPP3 PLSCR1 PRDX3 PSMA1 PSMB8 PTGS1 RPS28 SDC4 SEMA5A SERPINB1 SERPINB6 SERPINH1 SH3BGRL SLC12A9 SLC1A5 SLC44A1 SLC4A4 SOD2 TMEM106B TMEM59 TPD52L2 TPI1 TRPA1 TXNDC5 TXNIP VASN VDAC1 VDAC2 VDAC3
